Gene lists read by software from the paper's tables and supplementary files (Rummagene). Names were converted to human gene symbols, whatever the organism studied; row order is not kept.

Genes (14): AOPEP DENND1A ERBB2 ERBB3 ERBB4 FSHB KRR1 MAPRE1 PLGRKT RAD50 THADA TOX3 YAP1 ZBTB16
Column: v1.xml-Table_1-Locus

Genes (6): DENND1A ERBB3 ERBB4 RAB5B SUOX THADA
Column: v1.xml-Table_3-Gene

Paper: PMC9811427
